Paper: PMC11169881
Gene lists read by software from the paper's tables and supplementary files (Rummagene). Names were converted to human gene symbols, whatever the organism studied; row order is not kept.

Column: Table1.pdf-0-CCDC103
Genes (11): CCDC39, CCDC40, CCNO, CEP290, CFAP298, CFAP300, DNAI1, DNAI2, DNAJB13, DNAL1, DRC2

Column: Table1.pdf-0-DNAAF1
Genes (12): DNAAF2, DNAAF3, DNAAF4, DNAAF5, DNAH1, DNAH10, DNAH11, DNAH5, DNAH7, DNAH8, DNAH9, DRC1

Column: Table1.pdf-0-FLNA
Genes (12): DNAAF11, DRC4, FOXJ1, GAS2L2, HPS4, HYDIN, MCIDAS, NEK10, NME8, ODAD2, ODAD3, OFD1

Column: Table1.pdf-0-PIH1D3_DNAAF6
Genes (12): ODAD4, RPGR, RSPH1, RSPH3, RSPH4A, RSPH9, SPAG1, SPEF2, STK36, TP73, TTC12, ZMYND10
